Paper: PMC6080909 (part 2 of 2)
Source: Rummagene, which extracts columns of genes from supplementary tables. Genes are given as human symbols even where the study used another organism, and not in the table's order.

Column: JEM_20171312_TableS1.xlsx-miR-196_predicted-Table_S1_miR-196a_b_predicted_targets_by_PITA_PicTar_TargetScan_and_DIANA_prediction_algorithms
Caption: Table S1 (Excel file)
Genes (1869): AMER3, CDK16, BZW2, AKAP11, RAB10, KLK10, ARPC1B, ZNF318, SPCS2, E2F7, DIO2, ACVR1C, CEP55, DTX2, FBXO45, DPP4, DENND4C, AKAP19, NEXMIF, UBE2W, PLD3, CDR2, CRBN, C1S, VAMP7, RCC1, P2RY10, AKT2, DGKB, JAZF1, FAM110B, ERP44, MARCHF7, LTN1, RBM19, FBXL12, NR6A1, RIOX2, SMARCA1, GOLGA5, YPEL5, COG6, TMEM135, ERCC6, MAPK6, DMRT2, CNOT8, BEGAIN, GJC1, MECP2, ZNF609, CCDC47, PCK2, ACER2, ZCCHC24, NUP50, CKAP5, CCDC170, WDFY1, TTC9C, WSCD2, MGAM, INPP4A, CYTL1, MPV17, LGR4, CAPZA1, NBN, PPP1R16B, SSH1, TSPAN7, GANAB, GPD1L, NCKAP1, CAPZA2, NR4A1, LRRC42, LDOC1, CTNND1, RASL11B, FAS, BRMS1L, SLC49A4, NFAT5, TMEM115, LY75, CILK1, BMPER, PCYT1B, ATF2, MARCKSL1, SLAMF6, ELMOD2, INF2, OSBPL1A, XPR1, ELF4, GANC, SLC5A3, SMAGP, STIMATE, HDAC3, KMT5A, GDPD4, PPP6R2, NKIRAS1, GPCPD1, PPP1R3F, LZIC, SCARF2, TP63, ARHGAP28, FGF11, CEP350, CAMK2G, SGK2, UBE2Q1, SERPIND1, CLP1, POMT1, MGME1, GNAI1, DLGAP4, IGSF1, GBP2, PBX3, NEBL, HABP4, ZNF200, EMID1, GADD45A, ARID2, SYNPO2L, UFM1, OPCML, KLHDC8B, COIL, TMEM182, E2F2, HTRA2, RAD23B, PRKACB, PLPPR5, NME6, OCLN, ZNF341, DEFB119, MIDN, HEY2, TMEM230, CEP83, UNC5A, ZNF280B, LYVE1, MIF, UBE2D3, HMG20A, TRAIP, LYN, XRN1, ABCB10, KDELR2, C1QL3, RAPGEF6, RICTOR, ARL13B, OPA1, ATP6V1G2, RALBP1, ST3GAL5, F8, RTL8C, HDAC9, SEPTIN8, ANKRD49, TBC1D8B, ACTA2, CPNE5, TRAPPC11, NAV2, NR3C1, SYT14, KDM2A, DNAI4, ABCB5, TMEM91, ERBB4, LRRC20, HOXC8, SLC22A7, AGTR2, SCAMP5, PLEC, RDH10, GGA3, SCCPDH, EIF4G2, KLHL22, DSG3, NHLH2, GPM6A, CLIP1, TMEM143, PRKG1, PRKN, LIN28B, TMEM255A, KPNA3, GMIP, PEG10, MLIP, GNG5B, PLEKHH1, IL18BP, CACNG4, LHX8, SIM1, IDH1, PITHD1, COL1A2, DMD, MTCH2, SLK, BRPF3, PRMT6, PTBP2, INTS6L, GPRASP3, PIK3C2G, GABARAP, KATNBL1, UBE2G2, KCNC4, TRIM32, EDEM1, COL15A1, NEURL4, GPR157, ATP11C, MED10, XYLT1, ABRAXAS2, CPEB2, TFAP2C, CD96, RIOK3, RBM12B, RPP14, CYYR1, ABCC10, CNTNAP2, DHRS4L2, DAPK1, G2E3, PFKFB2, IPO8, HOXA7, FLNB, MIMS1, GJA1, DAZ2, PDGFA, ELF2, SLC2A2, GPR173, HOXD1, SLC25A38, SLF2, PNKD, NKAPD1, SLC41A1, SMAP2, FUBP3, SWT1, DAGLA, WARS2, BEND3, DIS3L2, UBL3, PTAR1, TFEC, CCDC3, AEBP2, ZSWIM1, DPH1, FBXO5, TOX3, ITGAV, RASGEF1A, GATM, PDE7B, ATP10B, SEPTIN11, MGAT3, PRSS22, RASSF2, UFD1, CERS2, RBAK, SNX30, DOCK5, SPX, DCUN1D3, TIMM23, SREK1IP1, KPNA4, NCAM2, PEX11B, UBE3A, MCTP2, APCS, GYG2, C1QTNF9, STMN2, LONRF3, CATSPERG, MYBL1, CRB1, NOVA1, TRIM41, CPD, SULF2, IGF2BP3, FLRT1, LRRC49, C19orf47, DYNLT3, GNAL, RAB11FIP4, GYS2, NR1I2, HYCC2, STX3, SLC11A2, PLEKHG1, RNF138, CD82, DHRS4, TRIM2, CD86, SLC31A1, STIL, AKAP12, CBFA2T2, MAP4K3, LRRC58, ZNF10, HACL1, NEK3, NCOA3, PLCXD3, PRRC2C, RANBP3, CSRNP3, ZNF507, LTBP2, NUS1, FGF5, PRUNE2, MYO5B, THADA, EGR1, UCHL5, MYH15, TWF1, NGF, GPNMB, RFX7, STEAP3, DMTN, GCOM1, NIPA1, MTUS1, WIPF1, LRRC15, SEC62, PTAFR, TGFBR2, MS4A1, MAMLD1, FAM117B, TMEM170B, CTTNBP2, TOR1AIP2, MC2R, NEMP1, SLC35G2, SEMA4G, GAB1, RAMAC, MFAP1, TRMT13, FZD5, NFKBIA, RP2, PMP22, DZIP1L, NECTIN2, CBLN4, SEC24A, DRP2, SIN3A, PLXND1, HAS2, CCDC141, CDIN1, MFSD1, USP28, ASH1L, DIAPH2, KPNA5, TNFAIP3, SUPT7L, TRPC5, MED1, ME1, AP1S2, CUL5, UHRF2, TPCN2, H2BC5, BAP1, REPIN1, ARL5B, SLC25A35, FGF1, NANP, IGDCC3, CELF2, KLHL23, PTPRB, ZBTB9, ANGPTL2, MBNL2, OSBPL8, COL27A1, PRRG1, ZMIZ1, SYNC, SLC45A4, VPS37D, DDX18, ELOVL7, RNF170, GRIN2A, TIMM17B, MINDY2, HOOK1, THRB, ING5, C8orf82, TMEM92, NEGR1, KIAA1549, DNAJA2, ELAVL4, DENND6A, PARD6B, MGP, MMP2, SEMA3F, PROX1, LGALSL, PINX1, MED9, RPUSD3, GPR26, MOGS, PRELID2, RAB3GAP1, SYNJ1, BAHCC1, ADAMTS8, DDX19A, PRSS23, TMPRSS11D, CHD7, BCL2L10, CCNJ, DGKI, MAGT1, SLC4A4, RALB, MALT1, EDEM3, SGMS1, RSL1D1, DTX3L, EXT1, SIRT5, GPR88, EYA4, RPP25L, BHLHE41, SEL1L, ERFE, PHLDA1, FAM13C, RBBP8, TBPL1, DCN, EFCAB5, COL24A1, IGDCC4, FOS, CTNS, RPUSD2, SRR, MOB1B, SORCS1, PPM1E, ZMYM3, CBX2, CCSER2, ZNF630, LAPTM4B, SDK1, PLEKHA3, NR2C2, TRPC3, C6orf89, NAA30, EXOC5, GEMIN7, FAM241A, MRC1, PFN2, GOLGA3, ZCCHC14, CXADR, RALGPS1, DDX19B, ARHGAP29, GCNA, CCL7, FCN1, SLC16A14, ZNF510, GNPTAB, MIB1, DTNA, KIAA0930, TEX9, DHX57, PTGR3, HSPA4L, LRIG3, ALG10B, RNF111, UCKL1, ZNF710, GSTCD, ZBTB1, PPP1R3A, VGLL3, NIPA2, CPSF4, APPL1, LDLRAD3, PPT2, ZSWIM5, JKAMP, CYP2U1, DYNC1I2, KGD4, MTFR1L, YIPF5, KMT2E, BPIFC, ITM2B, UTP3, ADGRG2, SATB2, DDRGK1, UBAP2L, IL6ST, ZNF644, WDSUB1, CCNG2, ZNF462, SEPTIN7, CYSTM1, EZH1, ATP2B3, TGDS, DRGX, ETS1, EIF4E3, KATNAL1, FOXJ3, AKIRIN2, SEC14L5, ZBTB39, LAS1L, WDR37, UBR2, DIPK2A, TAF9B, MYB, EYA2, RFX6, GNL3, YBX2, ABHD4, ETFRF1, USP6, SLC20A1, GDAP1, PROSER3, ELMO2, PTPN11, MYO1F, DARS2, ZBTB34, UTP15, GABRA2, NTN1, SMARCC1, LANCL1, VCF1, ZNF282, ZNF275, ITGB8, NPAS3, C6orf47, ASIC3, MGST3, CDK4, ARHGAP17, HIC2, KCNJ15, PLCXD2, SPTSSA, ADRB3, XPO7, IKBKE, DAG1, TTLL4, POLR2D, EPHA3, TRIM74, TNXB, ITGA9, PNPT1, COL1A1, GAREM2, GDF6, PRTFDC1, DAZ1, N4BP1, TCF7, GPAT4, ZNF512B, CATSPERE, TSC1, NAPB, HPSE2, ERLIN1, ARL6IP4, EEIG2, GIN1, RTKN, NSMCE2, EPG5, ACP3, LRATD2, RHOA, RASGEF1C, ADAM15, DTL, TMEM38B, TRIM45, TUT7, BRWD1, ZNF395, IGF1, ARHGAP20, ISX, TAB2, ADRB1, CREBL2, CAPN15, PGM2, SLC8A2, MAPK11, AKAP6, SLC60A2, DCAF15, MEF2A, PGM2L1, CAMKMT, TEX261, OSBPL3, ABHD13, CCT3, UFL1, SLC30A6, FANK1, SLC25A18, SNX16, RPL36A, MASP1, NRBF2, RPS6KA5, DMXL1, MPP2, PLA2G3, SLC12A6, KIFC2, ANKRD12, PLEKHG6, PAFAH2, HSD17B12, EPHA7, EPB41L2, SMUG1, ANP32E, XKR8, POTEE, RBPJ, SOX11, PCDH17, BNC2, ROR1, ZMAT3, API5, BCLAF3, PRELP, RNF13, CDH1, NEDD4, TSPAN18, BCORL1, SYT9, NXT2, AMOT, AHCYL1, LAMTOR5, SOCS1, CYRIB, ADAM11, ADGRG1, CRELD1, CAP1, C8orf58, NRIP3, BCAT1, KMO, SLC17A3, ARHGAP26, CLEC3A, BPTF, DNAAF19, RSPO2, HTR1D, CASK, GFOD1, CDH5, THAP9, ARHGEF37, PTPRG, OSM, OTUD7B, OGN, SNX10, BCL2L15, SFRP1, B3GNT7, CDV3, TMPPE, HOXA9, NAA16, TMEM98, RDH14, LIPH, ARID3B, NPFFR2, GOLT1B, ABCG4, USP38, FMO4, BCL2L12, AHCTF1, NAA20, HAPLN4, ZNF207, BSDC1, ZNF343, FEM1C, CCR3, SPATA6L, RTL8A, MEIS3, MAP4K4, CPEB1, NAA50, EGFL8, CLK2, ST6GAL2, ZNF322, HLCS, KLHL31, AGO1, PNPO, NLRP8, OLFM4, FASLG, ADORA1, GNB3, MSI1, SLC12A9, CSNK1G3, COPS3, ZNF862, ICMT, PDGFB, ELF5, DCX, BLOC1S6, MATCAP1, PDE11A, SLC25A27, SLC25A22, SLU7, TSEN2, HTATSF1, PCGF3, DPF2, FAM234B, CASC3, VAMP4, ZNF689, TUBAL3, EEA1, SDR42E1, ATP10D, SCN3A, CSNK2A1, CBX5, LRP6, N4BP2L2, HDHD2, RASSF3, B3GAT3, TMEM183A, GPS2, YEATS2, GRK3, CHST14, NTRK2, ZNF784, COL14A1, DNAJB9, YWHAZ, TCEANC2, MAP9, MED13, PLEKHF2, ARPP21, AP1S1, PLPP6, KREMEN1, DNAJC1, EHBP1, MIEF1, GLMN, HLA-DQA1, NTRK3, BBX, TRIM71, ADNP, CYP19A1, APPBP2, ZBTB14, GDAP1L1, ARFIP1, TYW1B, CRY2, WAC, RRM2, USP15, CALU, RAVER2, MXD1, SMAD4, RUFY3, SH3GLB1, PDGFRA, UBA6, MOB4, TRANK1, EIF3L, ZNF664, SCHIP1, OPRM1, RNF4, TWSG1, E2F5, MYCBP, EIF3F, ADAMTS5, CAB39, CNGB3, CSRNP2, ARPC1A, CEP164, SH3BGRL2, GSTA2, TNFSF10, CDK14, PKP1, TTN, ENPP4, LRRC4B, GAN, TDRD6, TEAD3, TNFRSF1B, DCLK1, NDN, RGS6, PACS2, HDX, KIF16B, LHFPL2, CD302, ZMYND11, PTEN, DPY19L4, SNX11, TMEM106B, NME9, RANBP10, ZNF655, PGBD3, SEC61A2, LCLAT1, NUFIP2, GAD2, ARF6, OXTR, KRT33B, SRD5A2, CTR9, C1orf210, CAV1, DCP1A, SAMD10, WIZ, EVI2B, DIXDC1, PAX2, GLUL, AURKB, TMEM161B, AXL, HOMER2, CDC14B, FDX1, VSNL1, SLC18A1, IP6K3, TCHHL1, KANSL2, PPFIA2, NGEF, MRTFB, ZNF831, CPEB4, NUSAP1, TRIM73, KLHDC1, CCL21, WNT2B, TARBP2, STARD13, HSPB2, TRABD, POM121C, ATG14, SEMA3C, ZNF384, WDFY3, DOCK3, FBXL2, PLEKHG7, SLC26A7, RMDN3, ADPRH, MAGI3, DCLRE1B, RPS6KA3, TOB2, TFIP11, HHATL, MRPL17, XYLT2, SLC5A6, COL3A1, MRS2, SMURF1, PI4K2B, G3BP2, DNAJC30, S1PR1, PTPRD, BTG1, PTCHD1, MGAT5B, CBL, RBM4B, NRP1, HMGA2, CYP46A1, OTUD6B, TMEM138, PANK2, ADRB2, SUSD5, PPARGC1A, PHC3, HP1BP3, PBX2, CHRD, C2, SLC30A7, CNTRL, RBM14, LMTK1, NRAS, FAXC, CDH7, ERI2, RFX1, FNDC3A, PAIP1, IDE, TTLL11, CCNJL, KCNJ6, SLC9A6, RUNDC3B, ZIC3, CCM2L, UPK3B, ETNK1, PFKP, FUZ, RNF5, FRMD5, GABRA5, SLC35A2, CPSF3, TBX19, SERPINE2, QTMAN, NAA15, BIRC6, CCDC43, LNPK, POLR3A, NUAK1, IER2, P2RY2, VPS33B, HECW2, CCDC39, NIPAL3, SMAD6, SLC30A4, ADH6, TNRC6A, SGSM1, LHCGR, NUMA1, TRAT1, DIS3, EEF2K, RSAD1, SLC5A12, CAMK4, CTBP1, PRKCE, ZNF268, PRTG, CPEB3, FAM177A1, ATP8A1, ADGRE3, NRM, DYRK2, GPR137C, ALDOC, GSE1, SPINDOC, ZNF583, FGF7, CDON, YWHAB, DNM1L, TMEFF2, SOX12, GDI2, TTC31, CTPS1, YOD1, RANBP2, SERPINE1, MUSTN1, OSMR, TGFB1I1, CREBZF, ZNF512, SLC1A2, CCL23, PPP1R15B, YAP1, ADAMTS17, GNG5, GCNT4, SGPP1, KIAA0408, SLC35F3, SYPL1, ARHGAP36, DICER1, ARHGEF15, MANEA, CPA4, RBX1, TXNDC12, ATG9B, BACH2, HDLBP, CBFA2T3, GRIN3A, RHPN2, DCLK3, ZNF281, MYO6, AFF2, TSHZ2, OARD1, E2F6, PIP5K1A, FABP3, VWA1, WASF2, CALHM4, LRIG2, GAGE1, MED28, PLAG1, ZNF566, TNNI3K, MAP2K7, SPIRE1, SPIN1, NUDCD1, RGL2, PI15, FUT9, TBCEL, HOXC11, GALNT13, MCPH1, IQCB1, GPR158, GATA6, CDC7, MRAP2, SMARCAD1, SGK3, IGFBP3, MED31, SLC25A2, KCNJ2, LPP, TSPYL1, GALNT7, TRAPPC10, CHRDL1, TMSB15A, CDCA8, MMGT1, SSR1, GALNT1, MRPL39, DEPDC1B, DESI2, EYA3, EOGT, ATP6V1B2, DCDC2, LIFR, BMPR1A, INTS2, ERG, SDE2, LIX1L, DORIP1, ATP1B4, COL11A1, KCNH3, BEND4, RTL6, ANKRD46, BAMBI, SHISAL2B, ANAPC16, DNAJC27, AMER2, IL13, UBE2U, L3MBTL1, FIGN, KCTD21, PLSCR4, SP1, JMY, VCL, JAKMIP2, PPBP, SOWAHA, ZNF474, MKLN1, CPM, POLD3, NAP1L1, RUNX2, CSDE1, GSTA5, RPL31, ATP6V1F, USP32, CIAO2A, IFNLR1, GSG1L, DCUN1D1, SNAP91, ARPP19, POU4F1, PHF20L1, MUC20, ABL2, IDH3A, CORIN, PDE12, ACVR2B, DUOX1, NRK, MBD5, NEU3, GNPDA2, VPS25, EXOC8, SLC7A2, SGCB, FAN1, SEMA3A, PLCB2, HMGA1, RBM15B, INSM1, HOXA10, ZNF354A, SERP1, LDHAL6A, KCNE5, GPD2, ATG4B, SYT11, ZBTB8A, MSH2, PPFIA1, SLC22A13, PPM1B, CRACD, ALOX5AP, RRP1B, IKBKB, SPATA13, BAG6, HSD17B10, SLC12A1, SLC9A8, MAST4, ACSBG1, ZBTB5, MOCS2, APOBEC4, SLC17A9, CEP120, ARG2, KCNK2, ATP2B1, WDR19, NOS1, RAPGEF5, VCPIP1, C1orf141, NCBP2, FERMT1, MYLK, SLC1A4, CRKL, WDR73, ARK2N, MEF2C, CCDC93, SCAMP1, KDM5A, ENAM, ZNF606, C3orf52, NME4, SPPL2B, KLK9, USP25, MINAR1, GEM, CDYL, PARP14, CTDSP2, DLGAP1, CPSF7, CDK8, OTX1, RORB, TM4SF20, ZNF24, SMIM43, YBX1, EPHB2, MAF, CPA3, CHSY1, NHLRC3, CALM3, ZCCHC12, SUV39H1, CEMIP2, SOCS6, SLC26A2, CLCN5, FBXO36, MCCC2, MAP3K2, PKM, ALDH1A3, ZXDA, MEGF8, TAF4, LRRTM3, MTMR3, MMUT, ARFGEF1, CFAP61, GABRG1, C5orf22, CIPC, ZFHX3, RASGRP1, CHD6, SLAIN2, MYO19, SMCR8, PXT1, GALC, CHD9, NADK, LIX1, IQSEC2, TSEN15, PRPF8, SDR9C7, CHEK1, RAB15, SVIL, HOXA1, TNRC6C, FNBP4, HIVEP1, AP4E1, TRERF1, RPGRIP1L, HTR4, HLF, THAP2, AHR, GASK1B, FOXP2, SUSD1, RIMBP2, LDB3, CALM1, WASL, PHF6, IGF2BP1, ZNF317, SLC36A1, CDC25A, HR, ITPRID2, HOXA5, HSPA14, STEAP2, KCNK10, VSTM5, GAB2, VAMP3, TMF1, BBLN, FASTK, PCDH11Y, WNK3, BACH1, HELZ, RPA1, GRPEL2, DKK3, SLC17A6, TP53, ASH2L, TRIB1, VIRMA, FBXO27, AIMP1, PALD1, IQCE, ZNF202, CAMK2D, GLI3, PRKCA, SYN2, SOCS4, SASH1, LIN28A, SCRT1, TMEM121B, CHD5, GDF3, GXYLT1, CRB2, MKRN1, GPALPP1, BEX1, TMED5, MTCL3, SAMD3, PITPNB, LCOR, PLPPR4, TMC1, CCDC60, FREM2, PIK3C2B, HS6ST2, EXOC3L1, SPRY3, CANX, AEN, FOXG1, ARHGEF4, PTPRE, DCTN4, LRP4, ZDHHC21, SRGN, TBC1D12, TYW5, TJP1, CRCT1, LIPI, ABCC8, RNFT1, OPN4, BCL11A, SLC2A11, DENND5B, ANP32A, DVL3, ABCA9, ATXN1, OXGR1, ZNRF3, RDX, UBE2T, RAP1GDS1, TRHDE, SPATS2L, GREB1, SNX1, BEX2, CLIC4, CD40LG, KCNQ5, HS2ST1, CACNA1A, DIPK2B, CDK19, CCNE2, GLRX, ACSL6, GMCL1, AJAP1, MTURN, ERI1, ST6GALNAC3, CACNB2, RFX5, AKTIP, ZFAND4, CAND1, ELP1, MAN2A2, DLGAP2, RAI2, PPP2R5C, BAZ2B, G3BP1, RBM26, CCL22, NCS1, CDK6, SNAPIN, PIGA, HNRNPC, TMEM144, MED8, APOOL, TRPM6, PALM2AKAP2, ADCY9, ASTN1, CCNB3, HMX2, TPP1, GPN1, TAPT1, LETMD1, NAALADL2, ZCCHC3, SLC12A8, SAMD8, ZNF354B, PRPF38A, SP8, FNIP1, KLHL9, SOX7, CRISPLD1, FAM169A, GIT1, SLC15A4, SSX2IP, DDO, PPP2R5A, ATPAF1, HOXB8, CREBRF, RAB40C, EGR3, PDS5B, SUV39H2, MPDZ, KLHL42, NUP58, AK3, TRAPPC8, TBX10, DCUN1D2, PLOD1, ESRRG, GDAP2, NTN4, BASP1, MAMDC2, PLEKHA1, RHEB, CLDN12, MGAT4A, EN2, ARFGEF2, SLC35D2, SRP72, FNDC3B, HTR1E, LYRM7, CLGN, TMEM184C, CEP135, TUBGCP4, HERPUD2, PPP1R12B, NDNF, UBXN7, ADGRG5, ROBO4, CXXC4, COL5A2, CCDC25, TUB, POFUT1, NHEJ1, GLIPR2, CKAP2, FAM219B, PTGDR, GPSM2, SEC24D, TSPAN12, CHIA, ACLY, SLC43A1, TRMT10A, FBN1, RFX3, AVIL, HOXB6, BTN1A1, MMP20, XRRA1, SEC16B, WNT1, CDC34, FOXC1, LIMD2, EFHD2, NR2F6, TSPO2, ZNF182, CDKN1B, BLOC1S1, C3orf38, SPTBN4, SYT16, PHLDB2, ZNF530, B4GALT6, STAT3, UBQLNL, TES, NELFA, ASAH2B, GCH1, TTL, ZBTB8B, ICOS, ROCK1, ECRG4, SYT13, MAPK8, ELOVL4, CDH23, KANSL1L, WASHC4, RNF122, RNF7, GAS7, OSBPL11, TP53INP1, HNRNPLL, ABL1, MAP3K7CL, CPAMD8, STAR, FIBIN, ANKFY1, ABCB9, FRMD4B, INA, FOXO1, EPS8, LRRC17, ADGRE2, PLAGL1, POLR3B, CGN, PGAP4, LARP4, SNX24, GORAB, DHDDS, PABPN1, ACSL1, TGFBR3, PGRMC1, LRP1B, HEXIM1, ADGRF5, L3MBTL4, NKD1, TUBB1, PIK3AP1, CDC20B, HOXB4, SLC17A8, JPH3, LBR, UBR5, MYLK3, FPGT, HOXB7, TXLNG, COL19A1, ITGBL1, CARNMT1, MDH1B, ARRB1, SPHKAP, MFN1, ZFYVE26, CCNF, DCAF8, ACVR2A, ZBTB38, ASXL3, SOS2, GNB4, SLC2A12, NXPE3, SLC4A7, TMTC1, AHCYL2, GOLGA7, NTMT1, GMNC, AFF1, PABPC1L2A, NDST2, ADAMTS3, ZSCAN12, PSORS1C2, UHMK1, GCLC, ARGLU1, PNP, PTPRR, CBR4, GUF1, OSTC, POLR3D, RIPOR2, PRPS1, PCNX3, ZNF385B, TMEM181, APBB3, RTL8B, PRKCB, HCN1, SLC25A32, FHL5, OTUD4, NCDN, HECW1, POMT2, LPCAT3, DNA2, PAK1, LURAP1, TIMP3, B3GAT2, KDELR3, NF1, ZRANB3, PDCD10, SSR2, NUDT11, TERF2IP, MAP3K1, SNTB2, SCRT2, FAM135A, CCNI2, PAX9, ZNF148, PCDH11X, NT5C1B, TBC1D20, EFCAB10, PHF20, ZNF248, DLST, TSEN34, NHS, TMEM220, ZNF280C, DCAF10, TAF4B, SDCBP, LTBP1, KIF1A, JPH1, TRMT1L, ATP2A2, FSD1L, SMAD5, NKD2, INO80E, ACTR10, DCAF12, TMEM245, PARM1, PRKAA2, TGFBR1, PACRGL, DUSP18, CA2, ABI1, MRE11, MAPK10, RASL10A, CFAP161, SLC10A7, PALLD, GDA, PATL1, RNF14, AK4, ABT1, CLDN1, BCHE, ZBTB26, RAP2B, ISLR, ERLIN2, ATP6V1C1, HSPA13, ESPL1, DDAH1, RASSF8, GOSR2, MEST, AMMECR1, FLI1, HDAC4, RAP2C, NCOA5, NEK6, POTEF, MDFI, ARL4C, FGD6, TRIM67, TAF7L, BCL2L1, NEDD1, FAM168A, PTER, HAND1, WNT10B, RCC2, PCDH19, USP46, CERCAM, FAM180A, IFT74, HNRNPH2, EIF2S2, DDI2, MLXIP, PTGR1, EXO1, SMURF2, SLC25A24, VAPA, DOC2A

Column: JEM_20171312_TableS1.xlsx-miR-196_predicted-Unnamed_5
Caption: Table S1 (Excel file)
Genes (72): ATP5F1C, USP22, SLC48A1, CRYBB1, GIMAP6, ZCCHC9, RGS18, ULBP2, HOXA7, C16orf46, CDKN1B, EPC2, MRPL39, SERTAD2, NAA20, GLTP, LAMP3, R3HDM1, TMTC3, MTF1, RLIG1, CPEB3, AAK1, KCNJ2, PCNX1, NR6A1, EXT1, TMSB15A, DPH3, TOMM20, RBM8A, CPSF7, HOXA1, MAPK3, PIP4K2A, CALML4, TSPYL1, RFX7, PEAK1, KMO, NBEAL1, TCERG1, ANXA1, NUP54, HNRNPC, TAF5L, DIABLO, TBX15, JAGN1, PRDM1, C1orf162, ARL15, JTB, PHC2, RBMS2, NME4, HAUS2, TBPL1, PRKAG1, PDE6D, PRPF8, IRAK4, STK17B, RPRD2, LPCAT3, CALM3, SPTSSA, POU2F1, DCAF12, SNX11, SLC9A6, WDR82
